Paper: PMC11465563 (part 4 of 6)
Gene lists read by software from the paper's tables and supplementary files (Rummagene). Names were converted to human gene symbols, whatever the organism studied; row order is not kept.

Column: 13059_2024_3407_MOESM1_ESM.xlsx-Table_S2c-Unnamed_12
Genes (986): AARS1, ABCF1, ACLY, ACOT7, ACP1, ACSF2, ACSL1, ACTL6A, ACTR2, ACYP1, ADAM23, ADISSP, ADRM1, ADSL, ADSS1, AEN, AFG3L2, AHCY, AIMP2, AK2, AKR1B1, AMD1, AMPH, ANLN, ANP32A, ANP32B, ANP32E, AP2M1, AP2S1, AP3D1, APEH, APEX1, ARF6, ARHGAP11A, ARHGDIA, ARL2, ARL4A, ARL6IP1, ARPC3, ARPC5, ASF1A, ASF1B, ASPM, ASS1, ATAD3A, ATF4, ATG2B, ATIC, ATP11B, ATP1B3, ATP5IF1, ATP5PF, ATP5PO, ATXN10, AURKA, AURKB, BANF1, BCAT1, BCLAF1, BCOR, BEX1, BEX3, BEX5, BIRC5, BLMH, BOLA3, BOP1, BORA, BRIX1, BTBD6, BUB1, BUB1B, BUB3, BYSL, BZW2, C11orf24, C12orf75, C1QBP, C9orf40, CACYBP, CAD, CALM2, CAPZA1, CARHSP1, CBX1, CBX3, CBX5, CCDC124, CCDC138, CCDC167, CCDC50, CCDC86, CCNA2, CCNB1, CCNB2, CCND3, CCNE2, CCNF, CCT3, CCT4, CCT5, CCT6A, CCT7, CCT8, CD320, CDC20, CDC25A, CDC25B, CDC25C, CDC37, CDC45, CDC6, CDCA2, CDCA3, CDCA4, CDCA5, CDCA7, CDCA7L, CDCA8, CDK1, CDKN2C, CDKN3, CDT1, CDV3, CEBPG, CENPA, CENPE, CENPF, CENPH, CENPM, CENPN, CENPO, CENPU, CENPW, CENPX, CEP55, CERK, CFAP20, CFDP1, CGGBP1, CHAC2, CHAF1A, CHAF1B, CHCHD2, CHCHD3, CHEK1, CHEK2, CHTF18, CIAO2A, CKAP2, CKAP2L, CKAP5, CKMT1A, CKS1B, CKS2, CLDN11, CLN6, CLPP, CLPTM1L, CMSS1, CMTM7, CNBP, CNIH4, CNOT1, CNPY2, COA1, COL20A1, COLGALT1, COMMD1, COMMD4, COPS2, COX17, COX19, COX5A, COX7A2, CPAP, CPSF3, CSE1L, CSK, CSNK1G2, CSNK2B, CTCF, CUL4A, CYB5A, CYC1, CYCS, CYRIB, CYTH1, DAZAP1, DBF4, DBNDD2, DCP2, DCTPP1, DCXR, DDIAS, DDX10, DDX39A, DDX39B, DDX5, DEK, DENR, DEPDC1, DEPDC1B, DGUOK, DHCR24, DHFR, DHX9, DIAPH3, DKC1, DLGAP5, DNMT1, DRG1, DSN1, DTL, DTYMK, DUT, DYNLL2, E2F1, E2F2, E2F4, ECT2, EEF1B2, EEF1D, EEF1E1, EEF2, EFTUD2, EIF1AX, EIF2AK1, EIF2S2, EIF3B, EIF3D, EIF3J, EIF4A1, EIF4E2, EIF4EBP1, EIF4G1, EIF4G2, EIF6, ELAC2, ELAVL1, ELP6, EMC4, EMC8, EMC9, EME1, EMG1, EMILIN2, ENO1, ENTR1, ENTREP3, ENY2, EPB41, EPB41L2, ERH, ESPL1, EWSR1, EXOSC2, EXOSC4, EXOSC7, EXOSC8, EZH2, FADS1, FAM107B, FAM168B, FANCA, FANCD2, FANCI, FARP1, FARSB, FASN, FASTKD4, FAXC, FBL, FBXO17, FBXO5, FEN1, FGF12, FKBP3, FKBP5, FLNA, FLNB, FN3KRP, FOXM1, FUS, FXR1, G2E3, GABPB1, GADD45GIP1, GART, GATAD2A, GGCT, GGH, GINS1, GINS2, GINS3, GLCE, GLO1, GLOD4, GLRX2, GLRX5, GMNN, GNB1, GNB4, GNG2, GNL3, GNPNAT1, GOLGA8B, GOT2, GPI, GPR155, GPRIN1, GRB10, GRK6, GRWD1, GTF3A, GTF3C6, GTSE1, GUCD1, H1-10, H2AX, H2AZ1, H2AZ2, H3-3B, HADH, HAUS1, HAUS5, HAUS8, HDAC2, HDDC2, HDGF, HINT1, HIRIP3, HJURP, HMGA1, HMGB1, HMGB2, HMGB3, HMGN1, HMGN2, HMGN3, HMMR, HNRNPA2B1, HNRNPA3, HNRNPAB, HNRNPC, HNRNPD, HNRNPDL, HNRNPH1, HNRNPK, HNRNPM, HNRNPR, HNRNPU, HNRNPUL1, HPRT1, HPS3, HSP90AA1, HSP90AB1, HSPA8, HSPD1, HSPE1, HTATSF1, IARS1, IDH2, IDH3B, IER3IP1, IFRD2, ILF2, ILF3, IMMT, IMP3, IMPA2, IMPDH1, IMPDH2, IPO5, IRAK1, ITGAE, ITGB1BP1, ITGB3BP, ITGB5, ITPRID2, JAZF1, JPT1, JPT2, KDELR2, KEAP1, KIF11, KIF14, KIF15, KIF18B, KIF20A, KIF22, KIF23, KIF2C, KIF4A, KNL1, KNSTRN, KNTC1, KPNA2, KPNB1, KXD1, LBR, LDHA, LDHB, LEO1, LMNB1, LMNB2, LMTK1, LRRC14, LRRC59, LSM14A, LSM2, LSM3, LSM4, LSM5, LSM7, LSM8, LY6E, LYAR, MACROH2A1, MAD2L1, MAEA, MAGEF1, MAGOH, MAGOHB, MAN2A2, MAP2, MAP3K4, MAP4K5, MAPK1IP1L, MBD3, MBNL3, MCM10, MCM2, MCM3, MCM4, MCM5, MCM6, MCM7, MCM8, ME1, MEA1, MFF, MGME1, MICOS10, MIMS2, MIS18A, MIS18BP1, MKI67, MLLT11, MMP2, MMS22L, MND1, MORF4L2, MRGBP, MRM2, MRPL12, MRPL14, MRPL22, MRPL27, MRPL3, MRPL30, MRPL32, MRPL37, MRPL47, MRPL51, MRPL52, MRPL57, MRPL58, MRPS17, MRPS18A, MRPS18B, MRPS18C, MRPS23, MRPS24, MRPS25, MRPS26, MRPS34, MRPS7, MRTO4, MSH2, MTA1, MTHFD1, MTHFD1L, MTHFD2, MTHFS, MTX2, MXD3, MYB, MYBL2, MYC, MYDGF, MYL12A, MYL12B, MYL6, MYRF, MZT1, MZT2A, MZT2B, NAA50, NAP1L4, NCAPD2, NCAPD3, NCAPG, NCAPG2, NCAPH, NCAPH2, NCKIPSD, NCLN, NDC80, NDUFA12, NDUFA6, NDUFAB1, NDUFAF2, NDUFAF3, NDUFB10, NDUFB9, NDUFS6, NEDD8, NELFCD, NEU4, NGDN, NGRN, NHP2, NID2, NIPA2, NME1, NME2, NOB1, NOL11, NOL7, NOLC1, NOP10, NOP56, NPM1, NSD2, NT5C3B, NT5DC2, NUCKS1, NUCLEOLIN, NUDC, NUDCD2, NUDT1, NUDT21, NUDT5, NUF2, NUP188, NUP210, NUP35, NUP42, NUP50, NUP62, NUS1, NUSAP1, OAZ1, ODC1, OIP5, OLIG2, ORC1, ORC6, OXA1L, PA2G4, PACSIN2, PAICS, PAM16, PAPOLA, PARK7, PARP2, PBK, PCBP1, PCBP4, PCCB, PCK2, PCLAF, PCMT1, PCNA, PDAP1, PDCD5, PDHA1, PDIA6, PDPN, PDXP, PDZRN3, PEBP1, PEG10, PFAS, PFDN2, PFDN4, PFN1, PGK1, PGP, PGRMC1, PHB1, PHB2, PHF14, PHGDH, PIEZO1, PIF1, PIM3, PIMREG, PIN1, PIN4, PITPNB, PKM, PKMYT1, PLK1, PLK4, PLOD3, PLPPR1, PMP22, PNN, PNP, POC1A, POLA1, POLA2, POLD1, POLD2, POLE, POLE4, POLG, POLQ, POLR2E, POLR2H, POLR2I, POLR3K, POMP, POP1, POU3F2, PPA1, PPAN, PPFIBP1, PPIA, PPIH, PPIL1, PPM1G, PPP1CA, PPP1CC, PPP1R14C, PPP2R5C, PPP2R5D, PRC1, PRDX3, PRDX4, PRDX6, PRKDC, PRMT1, PRMT5, PRPF8, PRRX1, PSAT1, PSIP1, PSMA1, PSMA2, PSMA3, PSMA4, PSMA6, PSMA7, PSMB1, PSMB2, PSMB5, PSMB6, PSMB7, PSMC1, PSMC2, PSMC3, PSMC4, PSMC5, PSMC6, PSMD1, PSMD14, PSMD2, PSMD3, PSMD6, PSMD8, PSME2, PSMG1, PSMG3, PSPH, PTBP1, PTGES3, PTMA, PTPN14, PTRH2, PTTG1, PUF60, PUM2, PUSL1, PYCR1, PYGL, RABEP1, RABL6, RAC1, RACGAP1, RAD21, RAD23A, RAD23B, RAD51, RAD51AP1, RAD51C, RAD54L, RAE1, RAI14, RALY, RAN, RANBP1, RANGAP1, RAVER1, RBBP7, RBM10, RBM3, RBM8A, RBMX, RBX1, RCC1, RCC2, RCN2, RECQL4, REEP4, REXO5, RFC2, RFC3, RFC4, RFC5, RHOA, RHOJ, RIF1, RLBP1, RMI2, RNASEH2B, RNASEH2C, RNF126, RNF44, RNF7, RNPS1, RPA1, RPA3, RPAIN, RPF2, RPIA, RPL11, RPL14, RPL22, RPL22L1, RPL36AL, RPL4, RPL5, RPL8, RPP21, RPS17, RPS19BP1, RPS27L, RPS4X, RRM1, RRM2, RRP1, RRP1B, RRP7A, RSL1D1, RSL24D1, RTKN2, RTRAF, RUMY4, RUVBL1, SAC3D1, SAE1, SAMD5, SAP18, SAPCD2, SDC1, SEC11A, SEC11C, SEC13, SEC61A1, SELENOT, SEM1, SEPTIN10, SEPTIN7, SEPTIN9, SERBP1, SERF2, SET, SF1, SF3B1, SF3B2, SF3B3, SF3B6, SFPQ, SGO1, SGO2, SGTA, SHCBP1, SHMT1, SHMT2, SIVA1, SKA1, SKA2, SKA3, SLBP, SLC19A1, SLC1A5, SLC20A1, SLC25A10, SLC25A11, SLC29A1, SLC35F1, SLC37A4, SLC44A1, SLC5A6, SLC7A1, SLC7A5, SLCO4A1, SMAP2, SMARCA4, SMARCC1, SMARCE1, SMC1A, SMC4, SMIM7, SMPD4, SND1, SNRNP200, SNRPA1, SNRPB, SNRPB2, SNRPC, SNRPD1, SNRPD2, SNRPD3, SNRPE, SNRPF, SNRPG, SNRPN, SNU13, SNUPN, SNW1, SNX1, SNX22, SOD1, SORD, SOX10, SPAG5, SPC24, SPC25, SPCS1, SPIN4, SRM, SRP14, SRP19, SRP68, SRPK1, SRSF10, SRSF2, SRSF3, SRSF7, SRSF9, SSB, SSRP1, ST13, STK11, STK24, STMN1, SUGP2, SUMO1, SUN2, SUPT16H, SYNCRIP, SYNGR2, TACC3, TAF15, TARS1, TBC1D16, TBX1, TCF12, TCF19, TCP1, TEDC1, TEDC2, TEX30, TFDP1, TGFA, TGFBR1, THEM6, THOC7, THOP1, THY1, TICRR, TIMCC, TIMELESS, TIMM10, TIMM13, TIMM17B, TIMM44, TK1, TLNRD1, TMA7, TMEM106C, TMEM163, TMEM167A, TMEM97, TMPO, TMSB15A, TNFSF13B, TNS3, TOMM34, TOMM40, TOMM5, TOMM6, TONSL, TOP1, TOP2A, TOP2B, TOPBP1, TPGS2, TPI1, TPM4, TPRKB, TPX2, TRA2B, TRIM27, TRIM28, TRIP13, TRIR, TRMT112, TRMU, TROAP, TSLIG1, TSLIG3B, TSN, TSPAN17, TTF2, TTK, TUBA1B, TUBA1C, TUBB, TUBB4B, TUBB6, TUBG1, TXN, TXNL4A, TYMS, U2SURP, UBA2, UBE2C, UBE2E3, UBE2L3, UBE2S, UBE2T, UBL3, UBP1, UCHL1, UCHL3, UFD1, UGDH, UHRF1, UQCC2, UQCRC1, UQCRH, URI1, URM1, USP1, USP39, VARS1, VCP, VPS29, VRK1, WASF1, WBP11, WDR62, WIPF1, WRNIP1, WSCD1, WWTR1, XBP1, XPO1, XRCC5, XRCC6, YARS1, YBX1, YWHAG, YWHAQ, ZMYND8, ZNF146, ZNF207, ZNF598, ZNF664, ZWILCH, ZWINT

Column: 13059_2024_3407_MOESM1_ESM.xlsx-Table_S2c-Unnamed_13
Genes (958): AASDHPPT, ABCA2, ABCG1, ABHD2, ABRACL, ACAP3, ACOT7, ACP1, ACTG1, ACTR2, ACTR3, ADAM23, ADAMTS4, ADAP1, ADGRG6, ADSL, AEN, AGFG1, AGPS, AHCY, AKR1B1, ALDH18A1, ALDH1A3, AMD1, AMPH, ANKH, ANKRD39, ANKRD44, ANKS1B, ANLN, ANP32A, ANP32B, ANXA5, AOPEP, AP2S1, APEX1, APLP1, APOD, APP, ARHGAP5, ARHGDIA, ARHGEF7, ARL2, ARL2BP, ARL4A, ARPC2, ARRB1, ATF4, ATIC, ATMIN, ATOX1, ATP10B, ATP1B1, ATP5F1C, ATP5F1E, ATP5MC2, ATP5MG, ATP5PD, ATP5PF, ATP5PO, ATP6V1G1, AZGP1, B3GAT1, BACC1, BAG1, BASP1, BAX, BCAN, BCAS1, BEST1, BIN1, BIRC5, BMF, BMP2, BMPER, BOLA2, BOLA3, BRI3, BTF3, BUB3, BZW1, BZW2, C11orf24, C11orf58, C11orf96, C12orf57, C1D, C1QBP, CA14, CACNG4, CAPN3, CAPNS1, CAPRIN1, CARNS1, CARS1, CAV1, CAV2, CBX3, CBX4, CCDC50, CCDC86, CCN3, CCN4, CCNB2, CCND3, CCNI, CCR7, CCT3, CCT4, CCT5, CCT6A, CCT7, CCT8, CD22, CDC42, CDHR2, CDK18, CDK6, CDKN1C, CENPW, CENPX, CEP170B, CERCAM, CERS2, CFAP20, CFL1, CHD4, CHL1, CHMP3, CHRM5, CIAO2A, CIAO2B, CILK1, CLDN11, CLPTM1L, CLTA, CMC2, CMTM5, CNDP1, CNDP2, CNP, CNPY2, COA3, COA4, COL11A2, COL20A1, COL8A2, COMMD1, COMMD6, COPB1, COPS2, COPS9, COTL1, COX14, COX16, COX19, COX4I1, COX5A, COX5B, COX6B1, COX7A2, COX8A, CRABP1, CREB5, CRMP1, CSDE1, CSK, CSNK2B, CSPG4, CSTB, CTBP2, CTDNEP1, CTSC, CTXND1, CWC15, CYB5R3, CYFIP2, DBNDD2, DBNL, DCT, DDB2, DDX39B, DGUOK, DHRS7, DHRSX, DIAPH1, DIXDC1, DNAJB1, DNAJC7, DOCK10, DPYSL2, DRG1, DSTN, DTD2, DTX4, DUSP15, DUSP16, DUSP26, DUSP6, DUT, DYNLL1, DYNLL2, DYNLT3, E2F3, E2F4, EEF1A1, EEF1B2, EEF1D, EEF1G, EEF2, EEIG1, EFNA5, EFS, EHD1, EHD4, EI24, EIF1, EIF2AK1, EIF2B2, EIF2S2, EIF3B, EIF3D, EIF3E, EIF3F, EIF3J, EIF3K, EIF3L, EIF3M, EIF4A1, EIF4A3, EIF4B, EIF4EBP1, EIF4G2, EIF4G3, ELFN2, ELOB, EMC8, EMILIN2, ENC1, ENPP2, EP400, EPB41L3, ERBB3, ERH, ESRP1, ETV5, EWSR1, EXOSC4, EXTL3, F5, FA2H, FABP7, FAF2, FAM107B, FAM110C, FAM178B, FANCI, FARP2, FASN, FAU, FBL, FBXO7, FEN1, FEZ1, FIS1, FKBP1A, FLI1, FLNA, FOXD3, FREM1, FRMD8, FSCN1, FTL, FYN, FZD8, GABARAP, GAL3ST1, GAPDH, GGCT, GIPC1, GJB1, GLI3, GLS, GLTP, GNG10, GNG2, GNG7, GOLGA8B, GPC3, GPC4, GPD1, GPR155, GPR17, GPRIN1, GPX4, GRB10, GRIK2, GSTP1, GTF3C6, GUCD1, H2AC25, H2AJ, H2AX, H2AZ1, H2AZ2, H3-3A, HAND2, HAPLN2, HDAC2, HDDC2, HERC2, HES1, HIKESHI, HINT1, HMCN1, HMGA1, HMGA2, HMGB2, HMGN1, HMGN2, HMGN3, HNRNPA1, HNRNPA1L3, HNRNPA2B1, HNRNPA3, HNRNPAB, HNRNPC, HNRNPD, HNRNPK, HNRNPM, HOXB7, HR, HS3ST5, HSBP1, HSP90AB1, HSPA5, HSPA8, HSPD1, HSPE1, HTN3, HYCC1, IAH1, IDH2, IFNGR2, IGBP1, IGFBP2, IGSF9B, IL10RA, IL1RAP, ILF2, IMP3, IMPA2, INF2, INSC, IPO7, ISG20, ITGA1, ITGA8, ITGAE, ITIH5, ITIH6, ITPK1, JPT1, KANK1, KCNQ2, KCNS3, KDELR2, KDM1A, KHDRBS3, KIAA0930, KIZ, KLF13, KLF5, KLHL29, KLK6, KPNA2, L1CAM, L3MBTL4, LAMTOR1, LAPTM5, LARP6, LBH, LDHB, LDLRAP1, LGALS3BP, LGI3, LIMA1, LIMD2, LIMS1, LIMS2, LIN7A, LKAAEAR1, LMTK1, LOXL2, LOXL3, LRPAP1, LSM14A, LSM2, LSM5, LSM7, LSM8, LTAP1, LYSMD2, MAG, MAGED2, MAN2A2, MAP2, MAP2K3, MAP2K4, MAP3K11, MAP4K4, MAPK12, MARCKSL1, MBNL3, MBP, MCAM, MDFI, METRN, MGLL, MICAL3, MIDN, MIEN1, MINDY3, MLLT11, MLXIP, MMADHC, MMP15, MMP17, MMP2, MOB3B, MOG, MORF4L1, MPZ, MPZL1, MRPL21, MRPL23, MRPL30, MRPL32, MRPL41, MRPL52, MRPS18A, MRPS18B, MRPS18C, MRPS23, MRPS24, MRPS34, MSRB2, MTCH2, MTHFD2, MTHFS, MTLN, MVB12B, MYO5B, MYO9B, MYRF, MYT1, MZT2A, MZT2B, NAA20, NACA, NAP1L1, NBEAL1, NCK2, NCKAP5, NDRG1, NDUFA6, NDUFAB1, NDUFAF8, NDUFB10, NDUFB9, NDUFC1, NDUFC2, NDUFS6, NDUFV3, NEDD8, NEGR1, NEK6, NENF, NEU4, NFASC, NFE2L2, NGRN, NHLRC3, NICOL1, NID2, NIN, NIPAL3, NKAIN1, NKX2-2, NLGN2, NME1, NME2, NMI, NOB1, NONO, NOP10, NOP53, NOS1, NPAS1, NPM1, NPTX1, NR0B1, NSG1, NT5C3B, NUAK1, NUDT1, NWD2, NXPE3, ODC1, OLA1, OLIG1, OLIG2, OPN3, OSBP2, OSBPL5, OST4, OSTC, OTUB1, OXA1L, P2RX7, PABPC1, PACSIN2, PAM16, PAQR4, PCBD1, PCBP1, PCBP2, PCBP4, PCMT1, PCNA, PDCD5, PDE1C, PDE3B, PDE8A, PDIA3, PDIA4, PDIA6, PDPN, PDXDC1, PDZD2, PELI1, PEX5L, PFDN2, PFKL, PFN1, PGF, PGRMC1, PHACTR3, PHC2, PHGDH, PHLDA1, PHLDA2, PHLDA3, PHLDB1, PIM3, PIN4, PLAT, PLCB1, PLD1, PLEKHA1, PLEKHA4, PLEKHB1, PLEKHH1, PLLP, PLOD3, PLP1, PLPP2, PLPPR1, PLSCR3, PMP2, POLB, POLE4, POLR1D, POLR2F, POLR2I, POMP, POPDC3, POSTN, POU3F2, POU4F1, PPDPF, PPFIA2, PPFIBP1, PPIA, PPIB, PPP1CA, PPP1R14A, PPP1R16B, PPP1R18, PPP2R2A, PPP4C, PQBP1, PREX1, PRICKLE1, PRKAR1A, PRKAR1B, PRKCE, PRMT5, PRPF19, PSAT1, PSMA1, PSMA2, PSMA4, PSMA6, PSMA7, PSMB5, PSMC4, PSMC6, PSMD13, PSMD14, PSMD8, PSMG2, PTCHD4, PTMA, PTPN1, PTPRJ, PTRHD1, PUF60, QDPR, RAB33A, RABEP1, RAC1, RAC3, RACK1, RAN, RANBP1, RAPGEF2, RARA, RBM3, RBM4, RBM42, RBMX, RBX1, RCC2, REV3L, RFFL, RHOB, RIPPLY2, RLBP1, RNASE1, RNASEK, RNF125, RNF130, RNF144A, RNF145, RNF175, RNF216, RNF44, RNPEP, RNPEPL1, RNPS1, ROMO1, RPA3, RPAIN, RPF2, RPL10, RPL10A, RPL11, RPL12, RPL13, RPL13A, RPL14, RPL15, RPL17, RPL18, RPL18A, RPL19, RPL21, RPL22, RPL22L1, RPL23, RPL23A, RPL24, RPL26, RPL27, RPL27A, RPL28, RPL29, RPL3, RPL30, RPL31, RPL32, RPL34, RPL35, RPL35A, RPL36, RPL36A, RPL36AL, RPL37, RPL37A, RPL38, RPL39, RPL4, RPL41, RPL5, RPL6, RPL7, RPL7A, RPL7L1, RPL8, RPL9, RPLP0, RPLP1, RPLP2, RPS10, RPS11, RPS12, RPS13, RPS14, RPS15, RPS15A, RPS16, RPS17, RPS18, RPS19, RPS19BP1, RPS2, RPS20, RPS21, RPS23, RPS24, RPS25, RPS26, RPS27A, RPS27L, RPS28, RPS29, RPS3, RPS3A, RPS4X, RPS5, RPS6, RPS7, RPS8, RPS9, RSL1D1, RSL24D1, RTCB, RTN4, RTN4RL2, RTRAF, RXRG, S100A4, S100B, SAMD4A, SAPCD2, SART1, SCAND1, SCARB2, SCGB3A1, SCN9A, SCRG1, SEC11A, SEC11C, SEC61B, SEC61G, SELENOH, SELENOW, SEM1, SEMA4C, SEPTIN10, SEPTIN7, SEPTIN9, SERBP1, SERF2, SERINC2, SERPINE2, SET, SF3A1, SF3B2, SF3B3, SF3B6, SFPQ, SGK1, SGTA, SH3BGRL, SH3KBP1, SH3TC2, SHANK3, SHTN1, SIRT2, SLC16A14, SLC19A1, SLC1A5, SLC25A10, SLC25A5, SLC25A6, SLC26A2, SLC27A4, SLC35F1, SLC35F2, SLC44A1, SLC47A1, SLC5A4, SLC6A8, SLCO3A1, SLCO4A1, SLIRP, SMAP2, SMARCD1, SMARCE1, SMDT1, SMIM26, SMIM31, SNAI1, SNRPB, SNRPB2, SNRPC, SNRPD1, SNRPD2, SNRPD3, SNRPE, SNRPF, SNRPG, SNTB2, SNX1, SNX22, SOX10, SOX11, SOX6, SPIN4, SPMIP4, SPNS2, SPRY4, SRCIN1, SRP14, SRSF2, SRSF3, SRSF7, SRSF9, SSNA1, SSR2, SSRP1, ST3GAL5, ST6GAL1, ST8SIA2, STIP1, STMN1, STRN, SUCNR1, SUMO2, SUPT4H1, SYNGR2, TACC3, TAF10, TAFA5, TALDO1, TAMALIN, TARS1, TBC1D16, TBC1D7, TBCA, TBCB, TCEAL4, TF, TFEB, TGFA, TGFBR2, THY1, TIMM10, TIMM8B, TIMP2, TLX2, TMC6, TMCC3, TMED3, TMEM151A, TMEM163, TMEM229B, TMEM230, TMEM256, TMEM258, TMEM98, TMOD1, TMSB10, TMTC4, TNFAIP6, TNFSF13B, TNS3, TOMM22, TOMM5, TOMM6, TOMM7, TOP2A, TPRKB, TPRN, TPT1, TRAF3IP2, TRAF4, TRAPPC2L, TRIM62, TRIP12, TRIR, TRMT112, TRNP1, TRUB2, TSC22D3, TSC22D4, TSLIG1, TSPAN17, TSPAN7, TSPO, TTL, TUBA1A, TUBB, TUBB3, TUBB4A, TXN, TXNDC17, TYMS, UBA2, UBA52, UBE2C, UBE2E3, UBE2I, UBE2S, UBL3, UBXN1, UCHL1, UGDH, UGT8, UQCC2, UQCR10, UQCRH, URM1, USP24, USP54, VCAN, VGF, VKORC1, VMP1, VPS4B, VSTM2A, VSTM2B, WASF1, WDR83OS, WIPF1, WWC2, XRCC5, XYLT1, YARS1, YBX1, YTHDF2, YWHAB, YWHAQ, YWHAZ, ZCCHC17, ZCCHC24, ZCCHC3, ZEB2, ZFHX3, ZMYND8, ZNF146, ZNF516, ZNF536, ZNF618, ZNF649, ZNHIT3

Column: 13059_2024_3407_MOESM1_ESM.xlsx-Table_S2c-Unnamed_14
Genes (946): ABCG1, ABHD17A, ABRACL, ACIN1, ACKR3, ACP1, ACSS3, ACTL6A, ACTR3, ADM2, ADSL, AFAP1L2, AGMO, AGPS, AHSA1, AIMP2, AKIRIN2, ALDH2, ALKBH7, ALYREF, AMD1, ANAPC11, ANAPC13, ANP32A, ANP32B, AOPEP, AP2S1, APEX1, API5, APIP, APOD, APRT, ARF1, ARFGEF3, ARHGAP31, ARHGDIG, ARL4A, ARPC2, ARPC3, ASF1A, ASS1, ATCAY, ATF4, ATF5, ATIC, ATP1B3, ATP5F1B, ATP5F1C, ATP5F1D, ATP5F1E, ATP5MC2, ATP5MC3, ATP5MG, ATP5MJ, ATP5PB, ATP5PD, ATP5PO, ATP6V1F, ATRAID, ATXN2L, AZGP1, B3GNT7, BACC1, BANF1, BBLN, BBS9, BCAS1, BCAT1, BCHE, BCL11A, BEX1, BEX2, BEX4, BIVM, BKGD, BLOC1S1, BMPR1A, BOK, BOP1, BRI3, BRK1, BTBD1, BTF3, BTF3L4, BTG1, BUD31, BZW1, BZW2, C12orf57, C12orf75, C19orf53, C1QBP, C1QL1, C3orf70, CA10, CACNG4, CACYBP, CALHM6, CALM2, CALY, CAPNS1, CAPRIN1, CAPZA2, CASK, CASP4, CBX3, CCDC28A, CCDC50, CCNB1IP1, CCNDBP1, CCNG1, CCNI, CCT2, CCT3, CCT4, CCT5, CCT7, CCZ1, CDC20, CDC42EP1, CDC5L, CDH19, CDK2AP1, CDKN3, CEBPB, CEBPG, CEBPZ, CERS2, CFAP97, CFL1, CHAC1, CHCHD2, CHCHD5, CHCHD6, CHGB, CHL1, CHST11, CIAO2A, CKAP4, CKS2, CLPP, CLTA, CMC1, CMTM5, CMTM6, CNDP2, CNIH1, CNP, CNPY2, CNRIP1, COL20A1, COMMD6, COMT, COPB1, COPE, COPG1, COPS2, COPS9, COTL1, COX14, COX16, COX4I1, COX5A, COX5B, COX6A1, COX6B1, COX7A2, COX7A2L, COX7B, COX7C, COX8A, COXFA4, CPOX, CRIPT, CRTAP, CRYGD, CSDE1, CSTB, CTDNEP1, CYC1, CYFIP2, DAD1, DAP3, DDIT4, DDT, DDX18, DDX39B, DEK, DMKN, DNAAF5, DNAJC17, DOCK9, DPH5, DR1, DSC1, DTD1, DUSP6, DUSP9, DYNC1I2, DYNLL1, DYNLRB1, DYRK4, EBPL, ECI1, EDF1, EEF1A1, EEF1AKMT4, EEF1B2, EEF1D, EEF1G, EEF2, EHD4, EID1, EIF1, EIF1AX, EIF1B, EIF2A, EIF2S2, EIF2S3, EIF3D, EIF3E, EIF3F, EIF3G, EIF3H, EIF3I, EIF3K, EIF3L, EIF3M, EIF4A1, EIF4A2, EIF4A3, EIF4B, EIF4E3, EIF4EBP1, EIF5A, EIF5B, ELOB, EMD, EMILIN2, ENO1, EPB41, EPRS1, EPS15, ERBB3, ERGIC3, ERH, ERP29, ESD, ESRP1, ETS1, ETS2, ETV2, ETV5, EWSR1, EXOSC5, EYA1, F2RL3, FAAP20, FABP7, FAIM, FAM177A1, FAM241A, FANCI, FARSA, FAU, FBL, FBXO7, FEZ1, FGF12, FIBP, FIP1L1, FKBP1A, FKBP4, FKBP8, FLOT2, FLYWCH2, FMC1, FOLH1, FRG1, FRMD6, FTL, FXR1, FXYD5, GADD45GIP1, GAL3ST1, GAL3ST4, GAMT, GAPDH, GAS2, GDAP1L1, GFI1B, GINM1, GLCCI1, GLRA3, GLRX2, GLS, GLTP, GNAI1, GNAI2, GNG10, GNG2, GNPTAB, GPI, GPN1, GPR155, GPR27, GPRIN1, GPX4, GSTO1, GSX1, GTF3A, GYG1, H1-10, H1-2, H2AC25, H2AX, H2AZ1, H3-3A, HAX1, HDAC2, HDDC2, HDLBP, HEBP2, HIGD2A, HINT1, HMGA1, HMGA2, HMGB1, HMGB2, HMGN1, HNRNPA0, HNRNPA1, HNRNPA1L3, HNRNPA3, HNRNPC, HNRNPD, HNRNPL, HOXA5, HOXB7, HOXC8, HPRT1, HSD17B10, HSP90AA1, HSP90AB1, HSPA13, HSPA1B, HSPA8, HSPD1, HYOU1, IARS1, ICA1, IFI16, IGBP1, IGF2BP3, IGFBP2, IL18R1, IMPDH2, INO80B, INTS14, INTS9, IPO5, IRF2BPL, ITGA4, ITGB5, ITM2C, ITPRID2, JADE3, JAZF1, JDP2, JPT1, KARS1, KCNQ2, KCNS3, KDELR2, KDM1A, KGD4, KHDRBS3, KHSRP, KIZ, KLF13, KLHDC3, KLRC2, KLRC3, KREMEN1, KRTCAP2, LDOC1, LIMA1, LIMS1, LIN7A, LKAAEAR1, LMAN1, LMNB2, LMO4, LNX1, LNX2, LRIF1, LRRC8D, LSM14A, LSM5, LSM7, LSM8, LTA4H, LY6E, LYRM4, LYSMD2, MAD1L1, MAF1, MAP2, MAP3K11, MARCKSL1, MBNL3, MCTS1, MDH1, MDH2, MEAF6, MED30, METTL26, MGLL, MICOS13, MIDN, MMADHC, MNAT1, MORF4L1, MPLKIP, MRPL10, MRPL11, MRPL14, MRPL21, MRPL23, MRPL3, MRPL33, MRPL34, MRPL41, MRPL42, MRPL45, MRPL52, MRPL54, MRPL9, MRPS11, MRPS15, MRPS18A, MRPS22, MRPS24, MRPS33, MSRB3, MTHFD1L, MTHFD2, MTHFS, MTLN, MYADM, MYC, MYG1, MYL12A, MYO5C, MZT2A, MZT2B, NAA10, NAA20, NABP2, NACA, NANOS3, NAP1L1, NAP1L3, NAPRT, NBDY, NBEAL1, NCAPD2, NDRG1, NDUFA11, NDUFA13, NDUFA7, NDUFAF2, NDUFB11, NDUFB4, NDUFB5, NDUFB7, NDUFB9, NDUFC1, NDUFS5, NDUFS6, NDUFV3, NEU4, NFE2L2, NFE2L3, NFIL3, NIT2, NKX2-2, NLGN4X, NME1, NME2, NOA1, NOB1, NONO, NOP10, NOP53, NOP58, NOPCHAP1, NPM1, NPW, NRIP3, NSA2, NSG1, NT5C3B, NT5DC1, NUCKS1, NUCLEOLIN, NUP54, NUTF2, OAZ1, ODC1, OLA1, OLIG1, OLIG2, OPN3, OST4, OSTC, OSTF1, PABPC1, PAPSS1, PAPSS2, PAWR, PCBD1, PCBP1, PCBP2, PCK2, PCLAF, PCLO, PCNX3, PCTP, PDCD5, PDCD7, PDCL3, PDIA3, PDIA4, PERP, PES1, PEX5L, PFDN4, PFDN5, PFN1, PGD, PGLS, PHB1, PHB2, PHF5A, PHGDH, PHLDA1, PHPT1, PID1, PLAC9, PLPP4, PLPPR1, PLS3, PM20D2, PMP2, PNMA1, PNRC1, POLR1D, POLR1F, POLR1H, POLR2F, POLR2I, POPDC3, PPA1, PPA2, PPDPF, PPFIBP1, PPIA, PPIB, PPIL3, PPM1H, PPP1CC, PRELID1, PREP, PRKCI, PRPF19, PRR11, PRR3, PRRC2A, PSAT1, PSIP1, PSMA2, PSMA3, PSMA5, PSMA6, PSMA7, PSMB3, PSMB4, PSMB5, PSMB7, PSMC6, PSMG2, PTK7, PTMA, PTMS, PTRHD1, PXK, PYCR1, PYURF, RAB10, RAB11B, RAB21, RAB32, RAB33A, RAB4A, RAB8A, RAC1, RAC3, RACK1, RALA, RAMP1, RAN, RAP1GDS1, RARA, RBBP4, RBBP7, RBIS, RBM11, RBM15B, RBM3, RBM4, RBM42, RCAN3, RCC2, REEP1, RETREG1, REV3L, RHOJ, RIN2, RIPPLY2, RLBP1, RMND5A, RNASEH2B, RNF130, RNF144A, RNF175, RNF44, RNF5, ROMO1, RP9, RPA3, RPAIN, RPL10, RPL10A, RPL12, RPL13, RPL13A, RPL14, RPL15, RPL17, RPL18, RPL18A, RPL19, RPL21, RPL22, RPL22L1, RPL23, RPL23A, RPL24, RPL26, RPL27, RPL27A, RPL28, RPL29, RPL3, RPL30, RPL31, RPL32, RPL34, RPL35, RPL35A, RPL36, RPL36A, RPL36AL, RPL37, RPL37A, RPL38, RPL39, RPL4, RPL41, RPL5, RPL6, RPL7, RPL7A, RPL8, RPL9, RPLP0, RPLP1, RPLP2, RPN1, RPP21, RPS10, RPS11, RPS12, RPS13, RPS14, RPS15, RPS15A, RPS16, RPS17, RPS18, RPS19, RPS2, RPS20, RPS21, RPS23, RPS24, RPS25, RPS26, RPS27, RPS27A, RPS27L, RPS28, RPS29, RPS3, RPS3A, RPS4X, RPS5, RPS6, RPS7, RPS8, RPS9, RPSA, RSL1D1, RSL24D1, RTCB, RTRAF, RWDD1, RWDD2B, RYBP, RYK, S1PR2, SAMD5, SARNP, SART1, SAT1, SCAF4, SCRG1, SDHD, SEC11A, SEC61B, SEC61G, SEC62, SEM1, SEPTIN7, SERBP1, SERF2, SERINC2, SERP1, SET, SF3B4, SF3B5, SF3B6, SGK1, SH3BGRL, SH3KBP1, SHMT2, SHROOM2, SIVA1, SLC1A5, SLC25A3, SLC25A5, SLC25A6, SLC2A11, SLC35B3, SLC44A1, SLC7A1, SLC7A5, SLCO4A1, SLIRP, SLITRK1, SLX9, SMAP1, SMARCD1, SMDT1, SMIM20, SMIM26, SMIM30, SMKR1, SNAPC2, SNCB, SNF8, SNRNP27, SNRNP40, SNRPB, SNRPB2, SNRPC, SNRPD2, SNRPD3, SNRPE, SNRPF, SNRPG, SNRPN, SNU13, SNX1, SNX10, SOX10, SOX5, SOX6, SPOP, SPR, SPRY4, SPTLC2, SREK1IP1, SRP14, SRSF3, SRSF9, SSH2, SSNA1, SSR2, SSR4, ST13, STARD3NL, STAT3, STC2, STK24, STRAP, SULF2, SUMO1, SUMO2, SUMO3, SUPT4H1, SWAP70, SYNCRIP, TACC3, TACR1, TAF10, TAF4B, TALDO1, TARS1, TBCA, TBCB, TBL1XR1, TCEA1, TCEAL8, TCF12, TFDP2, THAP12, THAP4, THOC6, TIMCC, TIMM10, TIMM13, TIMM8B, TIMM9, TIMP4, TKT, TM4SF1, TM6SF1, TMA7, TMED2, TMEM106B, TMEM123, TMEM128, TMEM147, TMEM14B, TMEM14C, TMEM160, TMEM230, TMEM256, TMEM258, TMSB10, TNFSF13B, TOB1, TOM1L1, TOMM20, TOMM22, TOMM5, TOMM6, TOMM7, TP53I11, TPD52L1, TPRKB, TPT1, TRAF3IP2, TRAF4, TRAK2, TRAPPC1, TRAPPC5, TRIB3, TRIM28, TRIR, TRMT112, TRNAU1AP, TSC22D4, TSEN15, TSHZ1, TSLIG2, TSPAN17, TSPO, TSPYL1, TSPYL4, TUBA1C, TUBB, TXN, TXNDC5, UBA2, UBA52, UBALD2, UBE2C, UBE2E1, UBE2N, UBE2Q2, UBL3, UBXN1, UBXN6, UCHL1, UGDH, UQCR10, UQCRB, UQCRH, URI1, URM1, USE1, USP10, UTP18, UXT, VCAN, VGF, VKORC1, VPS28, VPS29, VSTM2L, VTI1B, WARS1, WDR83OS, WSCD1, WWTR1, XBP1, XRCC5, XRCC6, XTBD1, XYLT1, YARS1, YBX1, YBX3, YWHAB, ZCCHC17, ZCRB1, ZFR, ZMAT3, ZNF14, ZNF277, ZNF608, ZNF649, ZNHIT3

Column: 13059_2024_3407_MOESM1_ESM.xlsx-Table_S4a-Supplementary_Table_4a_Human_Tumor_Programs_-_Top_scoring_genes
Genes (235): ABCG1, ABHD2, ACLY, ACOT7, ADAMTS7, AEN, APOD, ARC, ARFGEF3, ARG2, ARL2BP, ARRB1, ASCC3, ATCAY, ATP5IF1, ATP6V0E2, B4GALT6, BASP1, BAX, BCAS1, BEX1, BEX2, BEX4, BMP7, BZW2, C11orf96, C1orf21, CACNG4, CASK, CBX3, CCDC50, CDCA7L, CDH13, CDKN1A, CES1, CFAP20, CHST8, CIAO2A, CMTM5, CNDP1, CNP, COL11A2, COL20A1, COL9A2, COL9A3, COTL1, CRMP1, CSPG4, CTXND1, DBNL, DHCR24, DHRS13, DIAPH1, DOCK9, DOK4, DTD1, DUSP26, DUSP6, DYNLL2, EEF1A2, EMILIN2, ENC1, EPN2, ETV5, EYA1, FABP7, FAF2, FAM107B, FAM89A, FANCI, FARP2, FASN, FBLIM1, FBXO7, FERMT1, FGF12, FLOT2, FSCN1, GAL3ST1, GAL3ST4, GALNT9, GIPC1, GJB1, GLCCI1, GNG4, GNG7, GPD1, GPR17, GPRIN1, GSX1, GTF3A, GTF3C6, HERC2, HMGN3, IDH2, ITGA9, ITGB5, JPT1, KCNQ2, KIF13A, KIZ, KLK6, KLRC2, KLRC3, LIMA1, LIMS2, LMF1, LMTK1, LNX1, LY6E, LYPD1, MAP2, MAP4K5, MARCKSL1, MBP, MIDN, MLLT11, MMP2, MOG, MRPS18A, MXRA7, MYRF, MYT1, NEU4, NIPSNAP1, NKX2-2, NOP10, NSG1, NT5C3B, NTSR1, ODC1, OLIG1, OLIG2, OMG, PCBP4, PCNA, PDCD5, PDPN, PDZD2, PGRMC1, PHLDA1, PID1, PIK3R2, PLAT, PLEKHH1, PLLP, PLPPR1, PODXL2, POLR2F, POU4F1, PPP1R14B, PRKAR1B, PRRX1, PSMA4, PSMA7, PYGL, RAB33A, REV3L, RLBP1, RNF125, RNF144A, RNF175, RNF44, RNF7, RNPEP, RPS27L, RTN4RL2, SAMD5, SAPCD2, SEC11C, SEL1L3, SELENOH, SEPTIN6, SEPTIN9, SERINC2, SGTA, SLAIN1, SLC22A17, SLC26A2, SLC35F2, SLCO4A1, SNAP91, SNCA, SNCB, SNRPN, SNX1, SNX10, SNX22, SOX10, SOX11, SOX6, SOX8, SPRY4, SRP14, ST3GAL5, ST6GAL1, STK10, SULF2, SYNE1, SYNGR2, TACC3, TACR1, TAF10, TBC1D16, TCEAL5, TF, THY1, TM4SF1, TM7SF2, TMEM121, TMEM163, TMSB15A, TNFRSF10B, TNFSF13B, TRAF3IP2, TRAF4, TRIO, TRNP1, TSPAN13, TSPAN17, TSPO, TYMS, UCHL1, UGDH, USP24, VLDLR, VPS4B, VSTM2B, WASF1, WSCD1, XYLT1, ZCCHC17, ZCCHC24, ZMAT3, ZMYND8

Column: 13059_2024_3407_MOESM1_ESM.xlsx-Table_S4a-Unnamed_1
Genes (322): ACOT11, ACOT2, ACSBG1, ACTN2, ACYP2, ADCYAP1R1, ADD1, ADGRA3, ADGRB2, ADGRG1, ADGRV1, AGT, AHCYL1, AHCYL2, AIF1L, AIFM3, AK4, AKAP19, ALDH1L1, ALDH2, ALDH5A1, ALDH7A1, ALDOC, AMER2, ANK2, ANKRD35, ANOS1, APC2, APOE, APP, AQP1, AQP4, ARHGEF6, ATAD3C, ATP13A4, ATP1A2, ATP1B2, ATP5F1B, ATP5F1E, ATP5MF, ATP5MJ, B3GAT2, BAALC, BCAN, BTBD17, C2orf72, CA2, CALD1, CALM1, CAMK2G, CARMIL1, CASTOR1, CBR1, CCNL2, CD81, CD9, CDC42EP4, CDKN2C, CDO1, CEND1, CERS1, CHL1, CHMP2A, CHST1, CKB, CLIP3, CLU, CNN3, COL5A3, COX20, COX6B1, COX6C, COX7C, COXFA4, CPE, CRYAB, CSPG5, CST3, CTNND2, CYP51A1, DBI, DCLK2, DDAH1, DDR1, DECR1, DIO2, DIPK1C, DLL3, DMAP1, DOCK7, ECI2, EDNRB, EEPD1, EFHD2, EIF1, ELOVL2, ENHO, ENO1, ENTREP1, EPAS1, ETV1, F3, FABP7, FAM167A, FAM181B, FERMT2, FGF1, FGFR3, FMNL2, FN1, FOXG1, FXYD1, GABARAPL2, GABBR1, GADD45G, GASK1B, GATM, GFAP, GJA1, GJB2, GLUD1, GLUL, GPI, GPM6A, GPM6B, GPR37L1, GPRC5B, GPT2, GRIK5, GSTM3, HADHB, HEPACAM, HES5, HES6, HEY1, HHIPL1, HIF1A, HIGD1A, HMGCS1, HNMT, HOPX, HSP90AA1, HSPA1A, HSPB6, HTRA1, ID2, ID3, ID4, IGFBP5, IGFBP7, IL17D, ITGA6, ITGAV, ITM2B, ITM2C, ITPKB, JAK1, KCTD12, KIF1B, LAPTM4A, LDHB, LGALS1, LGI4, LMO3, LRIG1, LRP1, LRRC17, LRRN1, LTBP1, LUZP2, MAP4, MARCKS, MASP1, MEOX2, MFAP3L, MFGE8, MGP, MLC1, MLF2, MMD2, MMP28, MRO, MSMO1, MT1E, MT1G, MT1M, MT2A, MT3, MYBPC1, MYL6, NCAN, NDN, NDRG2, NDUFA1, NDUFA13, NDUFA3, NDUFA6, NDUFB1, NDUFB2, NDUFS7, NDUFV1, NEK9, NES, NFATC4, NFIB, NGRN, NHSL1, NID1, NMB, NPNT, NRCAM, NRXN1, NTM, NTSR2, NUP214, NUPR1, OGFRL1, OLFML1, PAQR6, PAQR8, PEA15, PET100, PFKM, PHGDH, PINK1, PINLYP, PIPOX, PLPP3, PMP2, PPP1R1C, PPP2CB, PRCP, PRDX1, PRDX5, PSAP, PSD2, PTGFRN, PTN, PTPRZ1, PYGM, RAB6B, RASSF2, RCBTB2, RGMA, RGN, RHOC, RIDA, RPL41, S100A16, S100A6, S1PR1, SARAF, SASH1, SCD, SCD5, SCG3, SDC3, SELENOP, SEPTIN2, SERF2, SERPINE2, SESN3, SEZ6L, SFXN5, SGCB, SHISA3, SIRPA, SLC12A4, SLC18B1, SLC1A2, SLC1A3, SLC25A18, SLC27A5, SLC2A5, SLC3A2, SLC6A11, SLC7A11, SLCO1C1, SNCAIP, SNTA1, SNX3, SORL1, SPARCL1, SPON1, SRPX, ST6GAL2, SUB1, SYPL1, SYT11, TIMM44, TIMP3, TMEM147, TMEM47, TMSB4X, TMT1A, TMX2, TOMM7, TRIL, TRIM9, TSC22D4, TSPAN3, TSPAN7, TTYH1, TTYH2, TTYH3, TUBA1A, TUBB2A, TUBB2B, U2AF1L4, UBC, UBL5, UPK3BL1, UQCR10, UQCR11, VEGFA, VIM, WASF3, WDR83OS, WNT7A, ZFYVE21, ZNF385A, ZSCAN18

Column: 13059_2024_3407_MOESM1_ESM.xlsx-Table_S4a-Unnamed_2
Genes (105): ADAM19, AGT, ANXA2, B2M, BCHE, BMP5, C1QTNF3, C2CD4A, CAMK1G, CAMK2B, CASP3, CCDC80, CCN4, CD34, CDH6, CHRDL1, CLIP2, CMTM3, COL4A1, COTL1, CPNE2, CREM, CSPG5, DBI, DCN, DMRT2, EGFR, ELAVL2, EMP1, EPAS1, EPCIP, EPN2, EXTL3, FBLN2, FMO3, FRAS1, GAS1, GNG11, GRM3, HOXB2, HSBP1, IGF1R, IGFBP3, IRAK2, KCNF1, KCNJ16, KCNJ5, KCTD12, KIAA1671, KLHL4, LAMB3, LGALS1, LRATD1, LRRC10B, LZTS1, MDK, MGP, MLC1, MMP9, MRC2, MSMP, MYO1B, NGFR, NPTX2, NT5DC2, OTOR, PAM, PAX3, PDGFA, PKIB, PLK2, PMAIP1, POSTN, PTGS1, PTX3, RAPGEF5, RASEF, RNF128, RPH3A, RTN1, S100A11, SEC14L1, SEC61G, SLC1A3, SLC4A4, SMIM3, SOD3, SPARC, SPRY1, SPRY2, SPRY4, SRI, ST6GALNAC5, ST8SIA5, TAGLN2, TEK, TMSB4X, TNFRSF19, TSC22D1, TTC9B, UBB, VIM, VOPP1, WIPF3, WNT6

Column: 13059_2024_3407_MOESM1_ESM.xlsx-Table_S4a-Unnamed_3
Genes (130): ADCYAP1R1, ADGRB1, ADGRG1, AFAP1L1, AMIGO2, ANO6, APBA2, ARC, ARHGEF2, ARID2, ATG101, ATP1A2, C6orf15, CAND1, CANX, CBR1, CCDC184, CCND2, CCT2, CDH4, CDK4, CDKN2A, CKB, CPNE2, DBX2, DCTN2, DDIT3, DDR1, DTX3, DYRK2, ENTPD2, ETV4, F2R, FABP5, FAM181A, FAM181B, FBF1, FDPS, FRS2, FZD9, GATM, GDF15, GLI1, GNG11, GNLY, HES5, HHIP, HS6ST1, HSP90B1, IGSF21, INPP5D, ITGA5, KCNIP1, KCNJ4, KLHDC8A, LFNG, LGR6, LLPH, MACF1, MAGED1, MARCHF9, MBD6, MDM2, METTL1, MRAS, NDUFS5, NELL2, NES, NOTCH3, NPDC1, NUP107, NXPH4, OCIAD2, OS9, PABPC4, PDLIM3, PIP4K2C, PMEPA1, PON2, PRDX2, PRNP, PUS7L, PXDC1, R3HDM2, RABGGTB, RAP1B, RASSF2, RBP1, RPN2, S100A10, S100A13, SARAF, SAXO6, SCAF11, SCAMP3, SCD, SCN8A, SDC3, SEZ6, SFRP4, SHMT2, SLC11A2, SLC13A5, SLC35E3, SLC38A1, SLC38A2, SNED1, SPARC, SPON1, SRSF11, SSR4, ST8SIA5, TMBIM4, TMEM117, TMSB10, TMSB4X, TMT1A, TRIB1, TRIB3, TSFM, TSPAN31, TSPAN8, TSTD1, TWF1, UBB, VIM, WFDC1, XPOT, YEATS4, ZNF641
